Paper: PMC524500
Source: Rummagene, which extracts columns of genes from supplementary tables. Genes are given as human symbols even where the study used another organism, and not in the table's order.

Column: 1476-4598-3-27-S1.xls-12may04_location-Gene_Symbol
Caption: classification, ANOVA rank and p-value of each of these 163 genes are attached as **additional file 1**  Additional File 1The file complete_list.xls contains the gene name and chromosomal location for the 163 genes determined to be differentially expressed in this study  Click here for file
Genes (144): RFC4, IGFBP7, CD22, PCNA, TTK, ME1, LAMA2, VAMP8, CYBA, GUK1, MAGED2, SUMO1, PCLAF, UBE2S, H2BC12, PBX3, TBC1D4, SYNE1, WASF3, CKS1B, ATP5MC3, HSPA4, TRIP13, ITGB2, ELOC, TARBP1, CKS2, NDC80, GALE, IGFBP4, MGLL, BGN, CHGB, PSMD14, TK1, NMI, PDGFRA, NAP1L3, CTNNAL1, CAPG, KPNA2, FYN, ARPC5, SLC23A2, ERBB3, TOP2A, KIF11, TCEAL1, TALDO1, MAOB, LMNB1, FH, CDO1, KIFC1, KIF2C, ST13, IFI30, H2BC15, PPP2R5C, TCF21, H2AZ2, GGCT, CAV1, AIFM1, ALDH1A1, PRAME, CCNB2, NR2F2, ST14, RGS19, DPYSL2, PRSS8, CIRBP, VAMP2, IRS1, NPTX2, ITPR1, MSH2, ARPC1B, H2BC14, CASP8, CDK2AP2, FOXM1, MCM6, TRPC1, SGCE, CHN2, CTSD, GSTM5, CCND2, FBXL7, SMC4, PSMA6, CD47, HTRA1, PSMB2, TRO, EZH2, CDH2, CCN2, IL4R, HNRNPDL, PCCB, NR2F6, AURKA, CENPF, PSME4, MICB, PROS1, PAEP, ATP5MJ, TPX2, NPTXR, PPP1CA, CCNA2, TIMM17A, SFN, CCNB1, TPI1, PKD2, SLC16A3, CDKN3, IGFBP5, UBE2C, PRKAR2B, PDIA4, TASOR, FAM153A, CDH11, CDC20, SNRPA1, FEN1, NDUFB3, CENPA, COL14A1, PHLDA2, SAR1A, TAF10, SDC2, S100A11, H2BC13, IDH2, AGR2, HLA-DMB

Column: 1476-4598-3-27.nxml--Gene_Symbol
Caption: linked genes displayed a significant reduction in expression in malignant vs. benign tumours (Table **4**)  Co-ordinately expressed genes sharing chromosomal locationKIF2CCDC20PMSB2UBE2CSTK6RGS19PDGFRAIGFBP7HNRPDLFYNLAMA2CTGFFOXM1CCND2ERBB3
Genes (14): AURKA, CCN2, HNRNPDL, PDGFRA, RGS19, UBE2C, LAMA2, KIF2C, FOXM1, ERBB3, IGFBP7, FYN, CCND2, CDC20
